Paper: PMC12832843
Source: Rummagene, which extracts columns of genes from supplementary tables. Genes are given as human symbols even where the study used another organism, and not in the table's order.

Column: Data_Sheet_1.PDF-5-Unnamed_0
Genes (12): ADH4, BMF, EME1, ESM1, GMDS, HOXC6, KIF14, MAPK3, SMR3B, STC2, TCF24, TPX2
